Paper: PMC4048470
Source: Rummagene, which extracts columns of genes from supplementary tables. Genes are given as human symbols even where the study used another organism, and not in the table's order.

Column: 11060_2014_Article_1430.nxml--Gene_name
Caption: **1**  Mitochondrial proteins altered in GBMCATSHMT2LAP3SCP2AK2HSD17B10GATMSUCLG2AASSBSGFDXRABCB7ME2MTHFD1CLUSOD2NEFHPRDX1DECR1CLIC4ACADMPRDX4SNCBGLRX5HK1GPX4OXCT1CKMT1BAUHSUCLA2ACOT7ME3NDUFA4GLSCOX6B1SLC25A12CISD1NDUFB10NDUFC2ATP6V1E1
Genes (40): AASS ABCB7 ACADM ACOT7 AK2 ATP6V1E1 AUH BSG CAT CISD1 CKMT1B CLIC4 CLU COX6B1 COXFA4 DECR1 FDXR GATM GLRX5 GLS GPX4 HK1 HSD17B10 LAP3 ME2 ME3 MTHFD1 NDUFB10 NDUFC2 NEFH OXCT1 PRDX1 PRDX4 SCP2 SHMT2 SLC25A12 SNCB SOD2 SUCLA2 SUCLG2
